Source: Rummagene, which extracts columns of genes from supplementary tables. Genes are given as human symbols even where the study used another organism, and not in the table's order.

Genes (10): EGFR HIF1A MAPK14 NFE2L2 NFKB1 NOS2 PTGS2 STAT1 TGFBR2 TLR4
Column: 41598_2025_Article_5740.nxml-Table_1-Gene

Genes (141): AADAC AADACL2 ABCA12 ADA2 ADAM28 ARG1 ARHGAP9 ATP6V1C2 BHLHE41 BPIFC BTG2 C16orf54 C3 CALML5 CCL18 CCN1 CD177 CD19 CD27 CD38 CD53 CD79A CDK14 CHST2 CLDN20 COL15A1 COL4A1 COL4A2 CORO1A CPNE5 CSF2RB CSF3 CTSH CXCL1 CXCL12 CXCL13 CXCL6 CXCL8 CXCR4 CYBA CYP24A1 CYP3A5 CYTIP DCT DDIT4L DERL3 DSC1 DSC2 EEA1 EGFL6 ELOVL4 ENPP2 ENTPD1 EPB41L4B EPCAM EVI2B EXPH5 FABP4 FCGR2B FCGR3A FCGR3B FCRLA FKBP11 FLG FLG2 FOS GNG7 HBA1 HCLS1 ICAM2 ICAM3 IGK IGLL5 IL10RA IL1B IL2RG IRF4 ITGAL ITM2C JCHAIN KRT1 KRT19 KRT2 LAX1 LY96 MAMDC2 MEI1 MME MMP12 MMP13 MMP7 MZB1 NCF4 NEDD9 NEFM NPR3 ODAM P2RY8 PDZRN4 PECAM1 PIM2 PIP5K1B PLAC8 PLAT PLXDC2 PNOC PPBP PPM1L PROK2 PTP4A3 RAC2 RASSF6 RGS1 RGS4 RORA RPTN SAA1 SACK1C SEL1L3 SELE SELENOM SELL SERPINA1 SFRP4 SLAMF7 SLC15A2 SLC16A9 SLC19A2 SLC27A6 SPAG17 SPAG4 ST6GAL1 TDO2 TENT5C THEMIS2 TMEM176B TNFRSF17 TYRP1 WASL XBP1 ZNF275
Column: 41598_2025_5740_MOESM2_ESM.xlsx-Sheet1-Genes

Genes (21): AP3B1 B4GALT7 C1R C1S COL5A1 CTSC DSPP ESR1 FERMT1 GLT6D1 IL18 IL1A ITGB2 LTF MIA3 NCF4 NOD1 PLG PRTN3 SACK1H SLC35C1
Column: 41598_2025_5740_MOESM3_ESM.xlsx-Sheet-Approved_Symbol

Genes (88): ABCC1 ADAM10 ANPEP AOC1 APEX1 BLM C5AR1 CA3 CAPN1 CBX4 CDK1 CDK5R1 CES1 CHRNA1 CHRNB4 CLK4 CNR2 CSNK2B CTSB CTSD CYP3A4 CYSLTR2 DCUN1D1 DHFR2 DPP8 DPP9 ELF4 EPHX1 ERAP2 FLT1 FPR1 FPR2 GBA1 GGPS1 GLRA1 GPBAR1 GPR17 GPR35 GSTP1 GUSB HDAC4 HDAC8 HSD17B10 HTR2A HTR2C KDM1A KLK7 MAOA MIF NFE2L2 NFKB1 NOS2 NOX1 NR1I2 NTRK3 NTSR2 P2RY12 PIK3R1 PRKCD PRSS1 PSMB1 PSMB2 PSMB9 PTGER1 PTGS1 PTPN1 PTPN11 RORB RXFP1 S1PR2 S1PR3 S1PR4 S1PR5 SCN3A SERPINB2 SH2B1 SIRT2 SLC2A1 SLC6A5 SLC9A1 STAT1 TDP1 TGFBR2 TLR4 TOP1MT TOP2A TRIM24 TTR
Column: 41598_2025_5740_MOESM4_ESM.xlsx-Targets-Gene

Genes (63): ACHE ADORA3 ADRA2A ADRA2B ADRA2C ADRB1 ADRB2 CHEK1 CHRM1 CHRM2 CHRM3 CHRM4 CHRM5 CNR1 CNR2 CRHR1 CYP19A1 CYP26A1 DNM1 EGFR ENPP2 ERBB2 F10 F3 FAAH FYN HCRTR1 HCRTR2 HIF1A HRH1 HRH3 HRH4 HSD11B1 HTR2A HTR2B HTR2C ICMT INSR KCNH2 LCK MAPK14 MC4R MC5R MET MGLL NPC1L1 PAFAH1B2 PDE10A PLA2G4A PTAFR PTGS1 PTGS2 RORC S1PR1 SLC6A2 SLC6A3 SLC6A4 SPHK2 TACR2 TBXAS1 TERT TRPV1 TSPO
Column: 41598_2025_5740_MOESM5_ESM.xlsx-瑞士目标预测-Common_Name

Paper: PMC12215145
